Paper: PMC6426829
Source: Rummagene, which extracts columns of genes from supplementary tables. Genes are given as human symbols even where the study used another organism, and not in the table's order.

Column: 401_2019_1958_MOESM1_ESM.docx-7-Gene
Caption: Supplementary material 1 (DOCX 54 kb)
Genes (5): GAPDH IL18 SDHA TLR3 TLR7
